Paper: PMC10339032
Source: Rummagene, which extracts columns of genes from supplementary tables. Genes are given as human symbols even where the study used another organism, and not in the table's order.

Column: mfad042_supplemental_file.pdf-13-RBP
Caption: TTM led to an increase in CCS levels and decreases in markers for myogenesis (**Supplementary Fig. S1**)  Click here for additional data file
Genes (12): ESRP2 HNRNPA1 HNRNPA1L2 HNRNPC HNRNPCL1 HNRNPH1 PABPC4 PABPC5 PTBP1 QKI RBFOX1 YBX2

Column: mfad042_supplemental_file.pdf-14-Antibody
Caption: TTM led to an increase in CCS levels and decreases in markers for myogenesis (**Supplementary Fig. S1**)  Click here for additional data file
Genes (5): ATOX1 ATP7A CCS LOX MYOG
